Paper: PMC3355840
Source: Rummagene, which extracts columns of genes from supplementary tables. Genes are given as human symbols even where the study used another organism, and not in the table's order.

Column: fonc-02-00003.nxml--IT_target
Caption: antibody, combines the benefits of T cell based therapy but with MHC independence (Figure **1**)  Candidate cell surface targets for MHC non-restricted immunotherapy of pediatric tumorsCD20CD19CD22CD30CD52CD70CD33CD47IL-7 Receptor αTSLPR (CRLF2)ROR1GD2IL-13Rα2VEGFR2HER2ALKEGFRvIIIFGFR4B7-H3Glypican-3, -5FOLR1 (alpha-folate receptor)
Genes (13): ALK CD19 CD22 CD276 CD33 CD47 CD52 CD70 ERBB2 FGFR4 KDR ROR1 TNFRSF8
